Paper: PMC3866134
Source: Rummagene, which extracts columns of genes from supplementary tables. Genes are given as human symbols even where the study used another organism, and not in the table's order.

Column: pone.0084216.s001.doc-0-Unnamed_0
Caption: Cistopus species, while the other eleven protein-coding genes show a typical negative AT skew (**Table S1**)  The nucleotide compostion and skew analysis of the mitochondrial 13 protein coding genes in Cistopus chinensis (CH) and Cistopus taiwanicus (CW). (DOC)  Click here for additional data file
Genes (10): C2 MT-ATP6 MT-ATP8 MT-ND1 MT-ND2 MT-ND3 MT-ND4 MT-ND4L MT-ND5 MT-ND6
